Paper: PMC10159908
Source: Rummagene, which extracts columns of genes from supplementary tables. Genes are given as human symbols even where the study used another organism, and not in the table's order.

Column: v1.xml-Table_2-Cytokine_pg_ml
Genes (5): IL2, IL17A, IL5, IL4, IL10
